Gene lists read by software from the paper's tables and supplementary files (Rummagene). Names were converted to human gene symbols, whatever the organism studied; row order is not kept.

Genes (155): ACAA1 AMIGO1 AP3M2 AP3S1 AP4S1 ARSA ATG5 ATP13A2 ATP6V0D1 ATP6V0E1 ATP6V0E2 ATP6V1E1 ATP7A ATRN ATXN2 ATXN3 ATXN7 B4GALT6 BCAS2 BECN1 C9orf72 CAST CCS CDK5RAP3 CERS2 CERS4 CERS6 CHMP2B CLDN15 CLDN5 CNKSR2 CNTF COMT CRTC2 CTSD CUL3 CX3CR1 CXXC1 DAGLA DLAT DLG3 DNAJA2 DNM1L DOT1L EFR3A EGFL7 EHMT1 EIF2B2 ENTPD4 ERLEC1 ESAM FMR1 FXN GAA GALC GFPT1 GGA1 GGT1 GLS GNPTAB GNPTG GPD1L GPRASP1 GRN GSR GSS GUSB HEXB HOMER1 HYCC1 IDE IDH1 IL15RA INPP5F KATNA1 KIF3A LAMP1 LCLAT1 LRRC25 LRRK2 LSM7 LSR LTBR LYPLA1 MAGEE1 MAN2B1 MEAF6 MFN2 MGMT MTHFR MUTYH MYRF NAGLU NELL2 NEO1 NINJ2 NLRP3 NPC2 NPTN OPA1 OPTN OXR1 P2RX7 PECAM1 PGAM1 PHF19 PHF2 PINK1 PLA2G4F PLAAT3 PLCL2 PLEKHO2 PLXNC1 PNKD POLR1F PPM1L PQBP1 PRKCSH PTDSS1 RAB2A RDX SART1 SCAMP2 SEC23A SERPINB6 SGPL1 SH3TC2 SIRT7 SLC4A10 SLC8A1 SLC9A6 SLU7 SMPD4 SORL1 SPAST STAB1 STAMBPL1 STX2 SUCLA2 TAF6L TAFAZZIN TARDBP TBPL1 TCERG1 TFAM TPM1 TREM1 TRIM37 TRPM2 TSPO TXNL1 USP21 USP30 VCP ZNF24
Column: mmc2.csv--Ensembl_Gene_ID
Caption: Multimedia component 2

Genes (164): ACAA1 AIF1 AMIGO1 AP3M2 AP3S1 AP4S1 ARSA ATG5 ATP13A2 ATP6V0D1 ATP6V0E1 ATP6V0E2 ATP6V1E1 ATP6V1G2 ATP7A ATRN ATXN2 ATXN3 ATXN7 B4GALT6 BCAS2 BECN1 C9orf72 CAST CCS CDK5RAP3 CERS2 CERS4 CERS6 CHMP2B CLDN15 CLDN5 CLN3 CLN8 CNKSR2 CNTF COMT CRTC2 CTSD CUL3 CX3CR1 CXXC1 DAGLA DLAT DLG3 DNAJA2 DNM1L DOT1L EFR3A EGFL7 EHMT1 EIF2B2 ENTPD4 ERLEC1 ESAM FMR1 FXN GAA GALC GFPT1 GGA1 GGT1 GLS GNPTAB GNPTG GPD1L GPRASP1 GRN GSR GSS GUSB HEXB HOMER1 HYCC1 IDE IDH1 IL15RA INPP5F KATNA1 KIF3A LAMP1 LCLAT1 LRRC25 LRRK2 LSM7 LSR LTBR LYPLA1 MAGEE1 MAN2B1 MEAF6 MFN2 MGMT MTHFR MUTYH MYRF NAGLU NELL2 NEO1 NINJ2 NLRP3 NPC2 NPTN OPA1 OPTN OXR1 P2RX7 PECAM1 PGAM1 PHF19 PHF2 PINK1 PLA2G4F PLAAT3 PLCL2 PLEKHO2 PLXNC1 PNKD POLR1F PPM1L PQBP1 PRKCSH PRPF31 PTDSS1 PTDSS2 PVALB RAB2A RDX RING1 SART1 SCAMP2 SEC23A SERPINB6 SGPL1 SH3TC2 SIRT2 SIRT7 SLC4A10 SLC8A1 SLC9A6 SLU7 SMN1 SMPD4 SORL1 SPAST STAB1 STAMBPL1 STX2 SUCLA2 TAF6L TARDBP TBPL1 TCERG1 TFAM TPM1 TREM1 TRIM37 TRPM2 TSPO TXNL1 USP21 USP30 VCP ZNF24
Column: mmc2.csv--gene_name
Caption: Multimedia component 2

Genes (162): ACAA1 AIF1 AMIGO1 AP3M2 AP3S1 AP4S1 ARSA ATG5 ATP13A2 ATP6V0D1 ATP6V0E1 ATP6V0E2 ATP6V1E1 ATP6V1G2 ATP7A ATRN ATXN2 ATXN3 ATXN7 B4GALT6 BCAS2 BECN1 C9orf72 CAST CCS CDK5RAP3 CERS2 CERS4 CERS6 CHMP2B CLDN15 CLDN5 CLN3 CLN8 CNKSR2 CNTF COMT CRTC2 CUL3 CX3CR1 CXXC1 DAGLA DLAT DLG3 DNAJA2 DNM1L DOT1L EFR3A EGFL7 EHMT1 ENTPD4 ERLEC1 ESAM FMR1 FXN GAA GALC GFPT1 GGA1 GGT1 GLS GNPTAB GNPTG GPD1L GPRASP1 GRN GSR GSS GUSB HEXB HOMER1 HYCC1 IDE IDH1 IL15RA INPP5F KATNA1 KIF3A LAMP1 LCLAT1 LRRC25 LRRK2 LSM7 LSR LTBR LYPLA1 MAGEE1 MAN2B1 MEAF6 MFN2 MGMT MTHFR MUTYH MYRF NAGLU NELL2 NEO1 NINJ2 NLRP3 NPC2 NPTN OPA1 OPTN OXR1 P2RX7 PECAM1 PGAM1 PHF19 PHF2 PINK1 PLA2G4F PLAAT3 PLCL2 PLEKHO2 PLXNC1 PNKD POLR1F PPM1L PQBP1 PRKCSH PRPF31 PTDSS1 PTDSS2 PVALB RAB2A RDX RING1 SART1 SCAMP2 SEC23A SERPINB6 SGPL1 SH3TC2 SIRT2 SIRT7 SLC4A10 SLC8A1 SLC9A6 SLU7 SMN1 SMPD4 SORL1 SPAST STAB1 STAMBPL1 STX2 SUCLA2 TAF6L TARDBP TBPL1 TCERG1 TFAM TPM1 TREM1 TRIM37 TRPM2 TSPO TXNL1 USP21 USP30 VCP ZNF24
Column: mmc2.csv--query_term
Caption: Multimedia component 2

Genes (113): AIF1 AIP AP3S1 AP4S1 ATG5 ATP13A2 ATP6V0D1 ATP6V0E1 ATP6V0E2 ATP6V1E1 ATP6V1G2 ATP7A ATRN ATXN2 ATXN3 ATXN7 B4GALT6 BCAS2 BECN1 CDK5RAP3 CERS2 CERS4 CERS6 CHMP2B CLDN5 CLN3 CNTF CRTC2 CTSD CX3CR1 CXXC1 DAGLA DLAT DLG3 DNAJA2 DOT1L EGFL7 EHMT1 EIF2B2 ENTPD4 ERLEC1 ESAM FMR1 FXN GFPT1 GGT1 GNPTG GPRASP1 GRN HOMER1 HYCC1 KIF3A LAMP1 LCLAT1 LRRC25 LRRK2 LSM7 LSR LTBR LYPLA1 MAN2B1 MEAF6 MFN2 MUTYH MYRF NEO1 NLRP3 NPTN OPA1 OPTN OXR1 P2RX7 PECAM1 PGAM1 PHF19 PINK1 PLCL2 PLEKHO2 PLXNC1 PNKD PQBP1 PRKCSH PRPF31 PTDSS1 PVALB RAB2A RDX RING1 SART1 SERPINB6 SGPL1 SIRT2 SLC4A10 SLC8A1 SLC9A6 SMN1 SMPD4 SORL1 SPAST STAB1 STX2 TAF6L TARDBP TBPL1 TCERG1 TFAM TPM1 TREM1 TRPM2 TSPO TXNL1 USP21 ZNF24
Column: mmc2.csv--Synonym
Caption: Multimedia component 2

Paper: PMC8808072
